Source: Rummagene, which extracts columns of genes from supplementary tables. Genes are given as human symbols even where the study used another organism, and not in the table's order.

Genes (228): AAR2, ABCD3, ACAD10, ACADM, ADD3, ADNP, AFG3L2, AHCTF1, AKAP8L, ALDH3A2, AMBRA1, AP2B1, AP3D1, APMAP, AQR, ARHGAP17, ARHGEF1, ARHGEF2, ARMC6, ASCC3, ATAD3A, ATP2B1, ATP5F1D, ATP5MF, AUP1, BAG6, BANF1, BCAP31, BIRC6, BPTF, CCDC47, CHTF18, CORO7, COXFA4, CPT1A, CSNK2B, DAD1, DDX20, DDX41, DHCR24, DHCR7, DHRS7B, DNAJA2, DNAJB6, DNAJC11, DPM1, DYNC1I2, ECPAS, EIF2A, EIF2B4, EIF2S1, EIF4A3, EIF4G2, ELOB, ELOC, EPB41, ERGIC1, ERLIN1, ERP44, EXOC4, FAF1, FAF2, FANCD2, FANCI, FAR1, FEN1, FLII, G3BP2, GAK, GATAD2A, GCDH, GEMIN4, GET1, GLUD1, HACD3, HAUS5, HAX1, HECTD1, HK1, HNRNPK, HS2ST1, HSPA6, HUWE1, ILK, IRAK1, KNTC1, LBR, LMNB2, LRBA, MAD2L1, MAGT1, MAVS, MDN1, MED16, MED23, MMS19, MOGS, MOV10, MSH6, MTA1, MTHFD2, MTOR, MTR, MYCBP2, MYO1B, NAT10, NCAPG2, NCLN, NDC1, NDUFA13, NDUFAF3, NDUFAF4, NDUFS2, NDUFS7, NDUFS8, NEMP1, NIPSNAP1, NOL9, NOTCH2, NPLOC4, NUP188, NUP210, NUP214, NVL, OAT, OCRL, OXA1L, PDCD11, PDXDC1, PGRMC1, PI4KA, PKN2, PNKD, POLA1, POLD3, POLR1E, POLR2A, POLR2E, POLR2H, PPP6R3, PREB, PRIM2, PSEN2, PSMA3, PSMA5, PSMA6, PSMB2, PSMB5, PSMB6, PSMD14, PSMF1, PTDSS1, PTPMT1, PYCR1, PYCR2, PYCR3, RAB3GAP2, RADX, RBM15, RCN1, RFC1, RPA2, RPL22, RPL35A, RPL36A, SACM1L, SCO2, SDF4, SEC22B, SEC61A1, SFXN2, SFXN3, SFXN4, SIAH1, SKIC2, SKIC3, SLC25A1, SLC25A12, SLC25A19, SLC25A20, SLC25A21, SLC25A24, SLC27A4, SLC30A7, SLC33A1, SLC35B2, SLC35E1, SMARCA5, SMARCD2, SMPD4, SNRPA1, SON, SQSTM1, TAF5L, TARBP1, TBL2, TCAF1, TELO2, TIMM13, TIMM17B, TIMM23, TIMM29, TIMM50, TIMMDC1, TLCD3A, TMEM126A, TMEM165, TMEM33, TNPO3, TOMM20, TOP2A, TRAPPC8, TUBGCP2, UBE2D3, UBE3C, UBR4, UBR5, UFD1, UFL1, USP24, WDR33, WDR70, WDR75, XPO7, YME1L1, YWHAB, ZBTB33, ZMPSTE24
Column: mmc1.xlsx-S1B_MGF360-21R_PPIs-Table_S1B_Protein-protein_interactions_of_MGF360-21R_identified_in_this_study

Genes (229): AAR2, ABCD3, ACAD10, ACADM, ADD3, ADNP, AFG3L2, AHCTF1, AKAP8L, ALDH3A2, AMBRA1, AP2B1, AP3D1, APMAP, AQR, ARHGAP17, ARHGEF1, ARHGEF2, ARMC6, ASCC3, ATAD3A, ATP2B1, ATP5F1D, ATP5MF, AUP1, BAG6, BANF1, BCAP31, BIRC6, BPTF, CCDC47, CHTF18, CORO7, COXFA4, CPT1A, CSNK2B, DAD1, DDX20, DDX41, DHCR24, DHCR7, DHRS7B, DNAJA2, DNAJB6, DNAJC11, DPM1, DYNC1I2, ECPAS, EIF2A, EIF2B4, EIF2S1, EIF4A3, EIF4G2, ELOB, ELOC, EPB41, ERGIC1, ERLIN1, ERP44, EXOC4, FAF1, FAF2, FANCD2, FANCI, FAR1, FEN1, FLII, G3BP2, GAK, GATAD2A, GCDH, GEMIN4, GET1, GLUD1, HACD3, HAUS5, HAX1, HECTD1, HK1, HNRNPK, HS2ST1, HSPA6, HUWE1, ILK, IRAK1, KNTC1, LBR, LMNB2, LRBA, MAD2L1, MAGT1, MAVS, MDN1, MED16, MED23, MMS19, MOGS, MOV10, MSH6, MT-CO2, MTA1, MTHFD2, MTOR, MTR, MYCBP2, MYO1B, NAT10, NCAPG2, NCLN, NDC1, NDUFA13, NDUFAF3, NDUFAF4, NDUFS2, NDUFS7, NDUFS8, NEMP1, NIPSNAP1, NOL9, NOTCH2, NPLOC4, NUP188, NUP210, NUP214, NVL, OAT, OCRL, OXA1L, PDCD11, PDXDC1, PGRMC1, PI4KA, PKN2, PNKD, POLA1, POLD3, POLR1E, POLR2A, POLR2E, POLR2H, PPP6R3, PREB, PRIM2, PSEN2, PSMA3, PSMA5, PSMA6, PSMB2, PSMB5, PSMB6, PSMD14, PSMF1, PTDSS1, PTPMT1, PYCR1, PYCR2, PYCR3, RAB3GAP2, RBM15, RCN1, RFC1, RPA2, RPL22, RPL35A, RPL36A, SACM1L, SCO2, SDF4, SEC22B, SEC61A1, SFXN2, SFXN3, SFXN4, SIAH1, SKIC2, SKIC3, SLC25A1, SLC25A12, SLC25A19, SLC25A20, SLC25A21, SLC25A24, SLC27A4, SLC30A7, SLC33A1, SLC35B2, SLC35E1, SMARCA5, SMARCD2, SMPD4, SNRPA1, SON, SQSTM1, TAF5L, TARBP1, TBC1D9B, TBL2, TCAF1, TELO2, TIMM13, TIMM17B, TIMM23, TIMM29, TIMM50, TIMMDC1, TLCD3A, TMEM126A, TMEM165, TMEM33, TNPO3, TOMM20, TOP2A, TRAPPC8, TUBGCP2, UBE2D3, UBE3C, UBR4, UBR5, UFD1, UFL1, USP24, WDR33, WDR70, WDR75, XPO7, YME1L1, YWHAB, ZBTB33, ZMPSTE24
Column: mmc1.xlsx-S1B_MGF360-21R_PPIs-Unnamed_2

Genes (80): ABCD3, ADD3, AP2A1, AP2M1, AP3D1, ARHGEF2, ATXN3, BANF1, CCDC47, CLINT1, COPG1, COXFA4, CSNK2B, CTR9, DNAJC11, DNAJC13, DYNC1I2, EIF2A, EMD, EXOSC10, FAF1, FLII, G3BP2, GAN, HDAC2, ILK, LEMD2, LRBA, MMS19, MRPS25, MTHFD2, NDUFS2, NEFM, NES, NIPSNAP1, NOL9, NTHL1, NUP210, NVL, OXA1L, PNPLA6, PPIH, PREB, PSMA5, PSMB5, PYCR1, PYCR3, QTRT1, RANBP9, RCN1, RPL35, RPL36A, SEC22B, SIAH1, SKIC3, SLC25A24, SMPD4, SNRPG, SQSTM1, STEEP1, TBL2, TIMM13, TMCO1, TMEM33, TRAPPC2L, TRAPPC8, TRIM27, UBE3C, UBR4, UBR5, UFL1, USP11, USP15, USP48, UTP15, WDR3, WDR6, WDR75, YWHAG, ZMPSTE24
Column: mmc1.xlsx-S1C_A151R_PPIs-Table_S1C_Protein-protein_interactions_of_A151R_identified_in_this_study; mmc1.xlsx-S1C_A151R_PPIs-Unnamed_2

Genes (75): AMBRA1, BAG6, BANF1, BIRC6, COXFA4, CTR9, DNAJC11, ECPAS, ELOB, ELOC, EMD, ERLIN1, EXOSC10, FAF1, FAF2, HAX1, HDAC2, HECTD1, HUWE1, LBR, LEMD2, LMNB2, NDUFA13, NDUFAF3, NDUFAF4, NDUFS2, NDUFS7, NDUFS8, NEMP1, NOL9, NPLOC4, OXA1L, PPIH, PSMA3, PSMA5, PSMA6, PSMB2, PSMB5, PSMB6, PSMD14, PSMF1, QTRT1, SCO2, SFXN2, SFXN3, SFXN4, SIAH1, SKIC3, SLC25A1, SLC25A19, SLC25A20, SLC25A21, SLC25A24, SNRPG, SQSTM1, TIMM13, TIMM17B, TIMM23, TIMM29, TIMM50, TIMMDC1, TMEM126A, TOMM20, TRIM27, UBE2D3, UBE3C, UBR4, UBR5, UFD1, UTP15, WDR3, WDR6, WDR75, YME1L1, ZMPSTE24
Column: mmc1.xlsx-S1E_Network_Complex-Table_S1E_List_of_proteins_interacting_with_A151R_MGF360-21R_or_both_proteins_from_enriched_GO_KEGG_and_Reactome_terms_Fig_1D

Genes (76): AMBRA1, BAG6, BANF1, BIRC6, COXFA4, CTR9, DNAJC11, ECPAS, ELOB, ELOC, EMD, ERLIN1, EXOSC10, FAF1, FAF2, HAX1, HDAC2, HECTD1, HUWE1, LBR, LEMD2, LMNB2, MT-CO2, NDUFA13, NDUFAF3, NDUFAF4, NDUFS2, NDUFS7, NDUFS8, NEMP1, NOL9, NPLOC4, OXA1L, PPIH, PSMA3, PSMA5, PSMA6, PSMB2, PSMB5, PSMB6, PSMD14, PSMF1, QTRT1, SCO2, SFXN2, SFXN3, SFXN4, SIAH1, SKIC3, SLC25A1, SLC25A19, SLC25A20, SLC25A21, SLC25A24, SNRPG, SQSTM1, TIMM13, TIMM17B, TIMM23, TIMM29, TIMM50, TIMMDC1, TMEM126A, TOMM20, TRIM27, UBE2D3, UBE3C, UBR4, UBR5, UFD1, UTP15, WDR3, WDR6, WDR75, YME1L1, ZMPSTE24
Column: mmc1.xlsx-S1E_Network_Complex-Unnamed_2

Genes (46): AMBRA1, BAG6, BANF1, BIRC6, COXFA4, CTR9, DNAJC11, ECPAS, ELOB, ELOC, EMD, ERLIN1, EXOSC10, FAF1, FAF2, HECTD1, HUWE1, MT-CO2, NDUFA13, NDUFAF3, NDUFAF4, NDUFS2, NDUFS7, NDUFS8, NOL9, NPLOC4, PPIH, PSMA3, PSMA5, PSMA6, PSMB2, PSMB5, PSMB6, PSMD14, PSMF1, SIAH1, SLC25A24, SQSTM1, TIMM13, TIMM17B, TIMM23, TIMMDC1, TRIM27, UBE2D3, UTP15, WDR3
Column: mmc1.xlsx-S1E_Network_STRING-Table_S1E_List_of_proteins_interacting_with_A151R_MGF360-21R_or_both_proteins_from_enriched_GO_KEGG_and_Reactome_terms_Fig_1D

Genes (45): COXFA4, ELOB, ELOC, EMD, FAF2, HAX1, HECTD1, HUWE1, LBR, LEMD2, NDUFA13, NDUFAF3, NDUFAF4, NDUFS2, NDUFS7, NDUFS8, NOL9, NPLOC4, OXA1L, PSMA3, PSMA5, PSMA6, PSMB2, PSMB5, PSMB6, PSMD14, PSMF1, SCO2, SLC25A24, SNRPG, SQSTM1, TIMM17B, TIMM23, TIMM50, TIMMDC1, TOMM20, UBE2D3, UBE3C, UBR4, UBR5, UFD1, UTP15, WDR3, WDR75, YME1L1
Column: mmc1.xlsx-S1E_Network_STRING-Unnamed_1

Genes (253): AAAS, AASDHPPT, ACAA1, ACADL, ACO1, ACTB, ACTN4, ALDH1A1, ALDOC, ANKRD17, ANXA8L1, ARHGDIB, ARHGEF2, ARLN, ARMC10, ARPC5, ASPSCR1, ATG4B, ATIC, ATP5F1B, ATXN2, BCAP31, BMS1, CBX3, CCAR2, CCT2, CD151, CDA, CERS2, CETN2, CKMT1A, CMPK2, COL18A1, COMT, COPB1, COPG1, COPS3, COPS5, COX6B1, CPOX, CRK, CRKL, CTBP2, CTNNA1, CTNNBL1, CTNND1, CYB5B, DCLK1, DCPS, DCTN1, DCTN4, DHODH, DIS3, DNAJB1, DNAJC21, DNMT1, DYNLRB1, ECI2, EDF1, EFCAB7, EIF2B2, EIF3M, EIF4H, EIF5, ENAH, EPN1, ERMP1, EXOC4, EXOSC4, F8, FASN, FDX1, FLOT1, GATD3, GEMIN4, GFM1, GIGYF2, GINS3, GMPS, GNL3L, GNPNAT1, GNS, GPD2, GPN1, GRSF1, GSK3B, GTF2B, GTF2I, GTPBP10, H1-0, H1-3, HDDC2, HERC4, HERC6, HMGCL, HNRNPA1, HNRNPR, HPRT1, HSPA4, IARS2, IDI1, IFIT1, IMPA1, IMPDH1, IPO4, KPNA3, KRT8, LAMTOR2, LAMTOR5, LANCL1, LIG1, LPCAT3, LSM2, LSM5, LYPLA1, MAD2L1, MAPRE1, MAPRE3, MARK2, METTL26, MIA3, MICOS13, MIF, MRPL19, MRPS26, MSH2, MYBBP1A, MYH9, MYO1D, MYO1E, NAP1L1, NAT10, NAXE, NDUFA5, NDUFS2, NDUFS6, NEDD8, NLN, NOP16, NOP53, NSDHL, OAS2, OSTC, OSTF1, PARVA, PCM1, PDIA6, PDLIM1, PELO, PGM3, PITPNA, PKP2, PLCB3, PLIN3, POGLUT2, POLA1, POLDIP2, POLR1G, POLR2B, PPIG, PPP1CA, PPP1CB, PPP1CC, PPP1R9B, PPP4R1, PPP5C, PRDX2, PRPS1, PRPSAP2, PRUNE1, PSMD1, PSMF1, PTGES3, RAB5A, RAB7A, RALB, RBBP7, RBM26, RBP4, RDH11, REEP5, RHPN2, RIF1, RNPS1, RO60, RPA1, RPA2, RPL26, RPP30, RPS5, RRAD, RSU1, RTN3, RUVBL2, SAPCD2, SCAMP3, SDSL, SEPTIN8, SGTA, SKIC8, SLC16A3, SMU1, SNAPIN, SNRNP70, SORBS2, SPR, SRRM1, SSBP1, STAT3, STMN1, SUCLG2, SURF2, SURF4, SYMPK, TACC3, TBL2, THRAP3, TIMM23B, TIMM50, TKFC, TLN2, TLR7, TMEM33, TMT1A, TNC, TOMM20, TOMM22, TRNT1, TSFM, TUBA4B, TUBB, U2AF2, UBE2L6, UBQLN2, UGT1A4, UTP14A, UTP20, UTP4, UTP6, VBP1, VPS35, VPS37B, VPS4B, VRK1, VTI1B, WDR82, XRCC5, YAP1, YKT6, ZFP36L2, ZMPSTE24, ZNF207, ZW10
Column: mmc3.xlsx-S2_si-BANF1_vs_si-NegC-Unnamed_1

Genes (254): AAAS, AASDHPPT, ACAA1, ACADL, ACO1, ACTB, ACTN4, ALDH1A1, ALDOC, ANKRD17, ANXA8L1, ARHGDIB, ARHGEF2, ARLN, ARMC10, ARPC5, ASPSCR1, ATG4B, ATIC, ATP5F1B, ATXN2, BCAP31, BMS1, CBX3, CCAR2, CCT2, CD151, CDA, CERS2, CETN2, CKMT1A, CMPK2, COL18A1, COMT, COPB1, COPG1, COPS3, COPS5, COX6B1, CPOX, CRK, CRKL, CTBP2, CTNNA1, CTNNBL1, CTNND1, CYB5B, DCLK1, DCPS, DCTN1, DCTN4, DHODH, DIS3, DNAJB1, DNAJC21, DNMT1, DYNLRB1, ECI2, EDF1, EFCAB7, EIF2B2, EIF3M, EIF4H, EIF5, ENAH, EPN1, ERMP1, EXOC4, EXOSC4, F8, FASN, FDX1, FLOT1, GATD3, GEMIN4, GFM1, GIGYF2, GINS3, GMPS, GNL3L, GNPNAT1, GNS, GPD2, GPN1, GRSF1, GSK3B, GTF2B, GTF2I, GTPBP10, H1-0, H1-3, HDDC2, HERC4, HERC6, HMGCL, HNRNPA1, HNRNPR, HPRT1, HSPA4, IARS2, IDI1, IFIT1, IMPA1, IMPDH1, IPO4, KPNA3, KRT8, LAMTOR2, LAMTOR5, LANCL1, LIG1, LPCAT3, LSM2, LSM5, LYPLA1, MAD2L1, MAPRE1, MAPRE3, MARK2, METTL26, MIA3, MICOS13, MIF, MRPL19, MRPS26, MSH2, MT-CO2, MYBBP1A, MYH9, MYO1D, MYO1E, NAP1L1, NAT10, NAXE, NDUFA5, NDUFS2, NDUFS6, NEDD8, NLN, NOP16, NOP53, NSDHL, OAS2, OSTC, OSTF1, PARVA, PCM1, PDIA6, PDLIM1, PELO, PGM3, PITPNA, PKP2, PLCB3, PLIN3, POGLUT2, POLA1, POLDIP2, POLR1G, POLR2B, PPIG, PPP1CA, PPP1CB, PPP1CC, PPP1R9B, PPP4R1, PPP5C, PRDX2, PRPS1, PRPSAP2, PRUNE1, PSMD1, PSMF1, PTGES3, RAB5A, RAB7A, RALB, RBBP7, RBM26, RBP4, RDH11, REEP5, RHPN2, RIF1, RNPS1, RO60, RPA1, RPA2, RPL26, RPP30, RPS5, RRAD, RSU1, RTN3, RUVBL2, SAPCD2, SCAMP3, SDSL, SEPTIN8, SGTA, SKIC8, SLC16A3, SMU1, SNAPIN, SNRNP70, SORBS2, SPR, SRRM1, SSBP1, STAT3, STMN1, SUCLG2, SURF2, SURF4, SYMPK, TACC3, TBL2, THRAP3, TIMM23B, TIMM50, TKFC, TLN2, TLR7, TMEM33, TMT1A, TNC, TOMM20, TOMM22, TRNT1, TSFM, TUBA4B, TUBB, U2AF2, UBE2L6, UBQLN2, UGT1A4, UTP14A, UTP20, UTP4, UTP6, VBP1, VPS35, VPS37B, VPS4B, VRK1, VTI1B, WDR82, XRCC5, YAP1, YKT6, ZFP36L2, ZMPSTE24, ZNF207, ZW10
Column: mmc3.xlsx-S2_si-BANF1_vs_si-NegC-Unnamed_2

Genes (920): AARS1, ABCE1, ABCF1, ACAA1, ACAA2, ACACA, ACADS, ACADSB, ACADVL, ACAT2, ACLY, ACO2, ACP1, ACSF2, ACSL3, ACSL4, ACSL5, ACTN1, ACTN4, ACTR3, ADH5, ADI1, ADO, ADPRH, AGPS, AHCY, AHNAK, AHSA1, AIFM1, AIMP1, AKR7L, ALDH16A1, ALDH18A1, ALDH1A1, ALDH2, ALDH9A1, ALDOA, ALYREF, ANP32E, ANXA1, ANXA11, ANXA13, ANXA2, ANXA5, ANXA6, ANXA7, ANXA8L1, AP1M1, AP2A1, AP2M1, API5, APIP, APMAP, APOOL, ARCN1, ARF4, ARF6, ARHGDIA, ARL1, ARL2, ARL3, ARMC10, ARPC1A, ARPC1B, ARPC2, ARPC3, ARPC5, ARPC5L, ASNS, ASRGL1, ATG4B, ATIC, ATL3, ATP1A1, ATP1B1, ATP1B3, ATP2A2, ATP5F1A, ATP5F1B, ATP5F1C, ATP5MF, ATP5MK, ATP5PB, ATP5PO, ATP6V1A, ATP6V1B2, ATXN2L, BAG2, BAG3, BAIAP2, BASP1, BCAP31, BCL2L2, BICC1, BID, BOLA1, BPNT1, BSG, BUB3, BZW2, C1QBP, CACYBP, CAD, CALD1, CALM3, CALR, CALU, CAND1, CANX, CAP1, CAPG, CAPN1, CAPN2, CAPNS1, CAPRIN1, CAPZA1, CAPZA2, CAPZB, CARHSP1, CARM1, CARMIL1, CASP3, CASP7, CBL, CBR1, CBR3, CBX3, CCAR2, CCN3, CCT2, CCT3, CCT4, CCT5, CCT6A, CCT7, CCT8, CD109, CD2AP, CD44, CDC37, CDC42, CDK1, CDK6, CDV3, CHCHD3, CHMP1A, CHP1, CIAPIN1, CISD1, CISD2, CKAP4, CKB, CLDN1, CLIC1, CLIC4, CLINT1, CLTA, CLTC, CLU, CNBP, CNDP2, CNN2, CNP, COASY, COPA, COPB1, COPB2, COPE, CORO1B, CORO1C, COX4I1, COX5B, COX6B1, COX7A2, COXFA4, CPNE3, CPT1A, CRAT, CRK, CRKL, CRYAB, CS, CSDE1, CSE1L, CSK, CSNK2A1, CSNK2B, CSRP1, CSTF1, CTBP2, CTHRC1, CTNNA1, CTPS1, CTPS2, CTSB, CTSC, CTSD, CTTN, CYB5B, CYB5R3, CYC1, CYFIP2, CYRIB, D2HGDH, DAD1, DARS1, DAZAP1, DBI, DBN1, DCTN1, DCTN2, DCTN6, DDB1, DDOST, DDX18, DDX21, DDX3X, DDX5, DDX6, DENR, DERA, DHFR2, DHX15, DHX58, DHX9, DLAT, DLD, DLST, DNAJA1, DNAJA2, DNAJB1, DNAJB11, DNAJC10, DNAJC7, DNPEP, DPP3, DPYSL2, DRG1, DSTN, DYNC1H1, DYNC1LI1, DYNLT1, ECHS1, ECI2, EEF1B2, EEF1E1, EEF1G, EEF2, EFTUD2, EHD1, EHD4, EIF2A, EIF2AK2, EIF2S1, EIF2S2, EIF3A, EIF3B, EIF3C, EIF3D, EIF3E, EIF3F, EIF3G, EIF3H, EIF3J, EIF3K, EIF3L, EIF3M, EIF4A1, EIF4E, EIF4G2, EIF4H, EIF5, EIF5A, EIF6, ELAVL1, EMD, ENO1, ENPP6, EPRS1, EPS15, EPS8L2, ERH, ERO1A, ERP29, ERP44, ESYT1, ETF1, EWSR1, EZR, FAABTP, FABP3, FARSA, FARSB, FASN, FHL2, FKBP10, FKBP3, FKBP4, FLAD1, FLNA, FLNC, FLT3LG, FN3KRP, FSCN1, FTL, FUBP1, FUS, G3BP1, G6PD, GALE, GANAB, GAPDH, GARS1, GART, GBP6, GCA, GCLM, GCN1, GFPT1, GK, GLIPR2, GLRX, GLRX3, GLS, GLUD1, GLUL, GMDS, GMPS, GNAI2, GNB1, GNG2, GOT2, GPD2, GPHN, GPRC5C, GPS1, GPT2, GRB2, GSDMD, GSPT1, GSR, GSTO1, GTF2I, HACL2, HADH, HADHA, HARS1, HAT1, HDAC10, HDAC6, HDGF, HERC4, HERC6, HIKESHI, HK1, HK2, HMGCL, HMGCS1, HNRNPA1, HNRNPAB, HNRNPD, HNRNPDL, HNRNPH1, HNRNPH3, HNRNPL, HNRNPR, HNRNPU, HNRNPUL2, HPRT1, HSD17B10, HSD17B12, HSD17B4, HSDL2, HSP90AA1, HSP90AB1, HSP90B1, HSPA14, HSPA1B, HSPA4, HSPA5, HSPA8, HSPA9, HSPB1, HSPBP1, HSPD1, HSPH1, HUWE1, HYOU1, IAH1, IARS1, ICMT, IDE, IDH1, IDH2, IDH3A, IDI1, IFI44, IFI44L, IFIT1, IFIT2, IGBP1, IGF2BP1, IGFBP7, ILF2, ILF3, IMPDH2, IPO7, IPO9, IQGAP1, IRF3, ISG15, ISOC1, ISOC2, ITGA3, ITGB1, JPT2, JUP, KARS1, KHDRBS1, KHSRP, KIF5B, KPNA2, KPNB1, KRT14, KRT18, KRT7, LAMC1, LAP3, LARP1, LARS1, LASP1, LCP1, LDHA, LETM1, LGALS1, LGALS3, LGALS3BP, LGMN, LLGL2, LMNA, LMNB1, LONP1, LPP, LRPPRC, LSS, LTA4H, LYPLA1, LYPLA2, LYSMD2, MANF, MAOA, MAP1B, MAP2K4, MAPK1, MAPK14, MARCKSL1, MARS1, MAT2A, MAT2B, MATR3, MCM3, MCM4, MCM5, MCM7, MCMBP, MCU, MDH1, MDH2, METAP1, METTL26, MGST3, MICAL1, MIF, MINDY4, MIPEP, MKI67, MLEC, MOV10, MRM1, MSN, MTAP, MTCH2, MTDH, MTHFD1, MTHFD1L, MTPN, MVP, MX1, MX2, MYH10, MYH11, MYH14, MYO18A, MYO6, MYOF, NACA, NADSYN1, NAMPT, NAP1L4, NAPA, NARS1, NCBP1, NCKAP1, NDRG1, NDUFA5, NDUFA9, NDUFAF7, NDUFB10, NDUFS1, NDUFS2, NDUFS3, NDUFS8, NDUFV2, NEDD4L, NES, NFU1, NHERF1, NIBAN3, NID2, NIFK, NLE1, NME1, NME3, NME4, NME7, NMT1, NNT, NOLC1, NONO, NOP2, NPLOC4, NSF, NT5C, NUB1, NUCLEOLIN, NUDC, NUDCD1, NUDT3, NUP155, NUP210, NUP62, NUP93, OAS1, OAS2, OASL, OGDH, OLA1, OTUB1, P4HB, PABPC1, PABPC4, PAICS, PALLD, PALM2AKAP2, PALMD, PAPSS1, PARK7, PARP1, PBDC1, PC, PCMT1, PCYOX1, PDCD6, PDHA1, PDIA3, PDIA4, PDIA6, PDLIM1, PDLIM2, PDLIM5, PDLIM7, PEF1, PEPD, PFKL, PFKP, PFN2, PGAM1, PGD, PGK1, PGLS, PHB1, PHB2, PHF5A, PHGDH, PHLDB1, PICALM, PIK3AP1, PITRM1, PKM, PLCG2, PLIN2, PLOD1, PLS3, PNP, PNPO, PNPT1, POLD2, POLR1C, POR, PPA1, PPA2, PPCDC, PPIB, PPIH, PPM1G, PPME1, PPP2R1A, PPP4C, PPP4R2, PRDX1, PRDX2, PRDX3, PRDX4, PRDX6, PRKCSH, PRMT1, PRMT5, PRPF19, PRPF8, PRPS1, PRRC2C, PRXL2A, PSAT1, PSMA1, PSMA2, PSMA3, PSMA4, PSMA5, PSMA7, PSMB1, PSMB2, PSMB3, PSMB4, PSMB8, PSMB9, PSMC2, PSMC4, PSMC6, PSMD1, PSMD11, PSMD12, PSMD13, PSMD3, PSMD5, PSMD6, PSME1, PSME2, PSME3, PSMG2, PSPC1, PTBP1, PTGES3, PTPN11, PTRH2, PUF60, PYCR1, PYCR2, QARS1, RAB13, RAB14, RAB18, RAB1A, RAB2A, RAB5C, RAB7A, RABEPK, RACK1, RALY, RANBP1, RANGAP1, RAP1A, RARS1, RBM14, RBM3, RBM39, RBMX, RCC1, RCC2, RCN2, RDX, RHOG, RIDA, RIGI, RIPK2, RNH1, RNPEP, RPA1, RPL10A, RPL13, RPL14, RPL24, RPL27, RPL27A, RPL28, RPL29, RPL3, RPL30, RPL32, RPL35A, RPL37A, RPL38, RPL4, RPL6, RPL7, RPL7A, RPL8, RPN1, RPS11, RPS12, RPS15A, RPS17, RPS18, RPS19, RPS21, RPS23, RPS25, RPS28, RPS3, RPS3A, RPS5, RPS6, RPS8, RPS9, RRAGA, RRBP1, RRM1, RRM2, RSAD2, RSL1D1, RTCA, RTCB, RTN4, RTRAF, RUVBL1, RUVBL2, S100A10, S100A4, S100A6, SARS1, SCAMP3, SDHA, SDHB, SDSL, SEC11A, SEC13, SEC22B, SEC23A, SEC23B, SEC24C, SEC31A, SEC61B, SEPTIN11, SEPTIN2, SEPTIN7, SEPTIN9, SERBP1, SERPINH1, SET, SF3A1, SF3A3, SF3B1, SF3B3, SFPQ, SFXN1, SGSM2, SGTA, SH3GL1, SHC1, SIRT5, SKP1, SLC1A5, SLC25A1, SLC25A11, SLC25A13, SLC25A3, SLC25A4, SLC25A5, SLC25A6, SLC3A2, SMAP2, SMU1, SNAP23, SND1, SNF8, SNRNP200, SNRNP70, SNRPB2, SNRPD2, SNRPD3, SNRPE, SNRPF, SNRPN, SNX2, SNX27, SOD1, SPC24, SPCS3, SRI, SRP54, SRP68, SRP72, SRPRB, SRRM2, SRSF1, SRSF2, SRSF3, SRSF9, SRXN1, SSB, SSR1, SSR4, ST13, STAT1, STAT3, STAU1, STIP1, STOML2, STRAP, STT3A, SUGT1, SURF4, SYNCRIP, TACSTD2, TAGLN, TAP1, TAPBP, TARDBP, TARS1, TARS2, TBCD, TCEA1, TCP1, TES, TFAM, TFRC, THOP1, TIMCC, TIMM50, TINAGL1, TJP2, TKT, TLN1, TM9SF3, TMED10, TMED2, TMED7, TMEM268, TMOD3, TNC, TNPO1, TOMM22, TOMM40, TOMM70, TOR1AIP1, TPD52, TPD52L2, TPI1, TPM4, TPPP3, TPR, TPT1, TRA2B, TRAP1, TRAPPC4, TRIM21, TRIM28, TSN, TTLL12, TTLL3, TUBA4A, TUBB, TUBB4A, TUBB6, TUFM, TWF1, TXNDC12, TXNDC17, TXNL1, U2AF1, U2AF2, UBA1, UBA7, UBAP2L, UBE2H, UBE2L6, UBE2M, UFD1, UGGT1, UPP1, UQCRC1, UQCRC2, UQCRFS1, UQCRH, USO1, VAPB, VARS1, VASP, VAT1, VCL, VCP, VDAC2, VIM, VPS28, WARS1, WDR1, WDR5, WDR77, XPO1, XPO5, XPO7, XPOT, YAP1, YARS1, YWHAB, YWHAG, YWHAQ, ZBP1, ZMYND10, ZNFX1, ZPR1
Column: mmc4.xlsx-S3A_Background_proteins-Unnamed_2

Genes (921): AARS1, ABCE1, ABCF1, ACAA1, ACAA2, ACACA, ACADS, ACADSB, ACADVL, ACAT2, ACLY, ACO2, ACP1, ACSF2, ACSL3, ACSL4, ACSL5, ACTN1, ACTN4, ACTR3, ADH5, ADI1, ADO, ADPRH, AGPS, AHCY, AHNAK, AHSA1, AIFM1, AIMP1, AKR7L, ALDH16A1, ALDH18A1, ALDH1A1, ALDH2, ALDH9A1, ALDOA, ALYREF, ANP32E, ANXA1, ANXA11, ANXA13, ANXA2, ANXA5, ANXA6, ANXA7, ANXA8L1, AP1M1, AP2A1, AP2M1, API5, APIP, APMAP, APOOL, ARCN1, ARF4, ARF6, ARHGDIA, ARL1, ARL2, ARL3, ARMC10, ARPC1A, ARPC1B, ARPC2, ARPC3, ARPC5, ARPC5L, ASNS, ASRGL1, ATG4B, ATIC, ATL3, ATP1A1, ATP1B1, ATP1B3, ATP2A2, ATP5F1A, ATP5F1B, ATP5F1C, ATP5MF, ATP5MK, ATP5PB, ATP5PO, ATP6V1A, ATP6V1B2, ATXN2L, BAG2, BAG3, BAIAP2, BASP1, BCAP31, BCL2L2, BICC1, BID, BOLA1, BPNT1, BSG, BUB3, BZW2, C1QBP, CACYBP, CAD, CALD1, CALM3, CALR, CALU, CAND1, CANX, CAP1, CAPG, CAPN1, CAPN2, CAPNS1, CAPRIN1, CAPZA1, CAPZA2, CAPZB, CARHSP1, CARM1, CARMIL1, CASP3, CASP7, CBL, CBR1, CBR3, CBX3, CCAR2, CCN3, CCT2, CCT3, CCT4, CCT5, CCT6A, CCT7, CCT8, CD109, CD2AP, CD44, CDC37, CDC42, CDK1, CDK6, CDV3, CHCHD3, CHMP1A, CHP1, CIAPIN1, CISD1, CISD2, CKAP4, CKB, CLDN1, CLIC1, CLIC4, CLINT1, CLTA, CLTC, CLU, CNBP, CNDP2, CNN2, CNP, COASY, COPA, COPB1, COPB2, COPE, CORO1B, CORO1C, COX4I1, COX5B, COX6B1, COX7A2, COXFA4, CPNE3, CPT1A, CRAT, CRK, CRKL, CRYAB, CS, CSDE1, CSE1L, CSK, CSNK2A1, CSNK2B, CSRP1, CSTF1, CTBP2, CTHRC1, CTNNA1, CTPS1, CTPS2, CTSB, CTSC, CTSD, CTTN, CYB5B, CYB5R3, CYC1, CYFIP2, CYRIB, D2HGDH, DAD1, DARS1, DAZAP1, DBI, DBN1, DCTN1, DCTN2, DCTN6, DDB1, DDOST, DDX18, DDX21, DDX3X, DDX5, DDX6, DENR, DERA, DHFR2, DHX15, DHX58, DHX9, DLAT, DLD, DLST, DNAJA1, DNAJA2, DNAJB1, DNAJB11, DNAJC10, DNAJC7, DNPEP, DPP3, DPYSL2, DRG1, DSTN, DYNC1H1, DYNC1LI1, DYNLT1, ECHS1, ECI2, EEF1B2, EEF1E1, EEF1G, EEF2, EFTUD2, EHD1, EHD4, EIF2A, EIF2AK2, EIF2S1, EIF2S2, EIF3A, EIF3B, EIF3C, EIF3D, EIF3E, EIF3F, EIF3G, EIF3H, EIF3J, EIF3K, EIF3L, EIF3M, EIF4A1, EIF4E, EIF4G2, EIF4H, EIF5, EIF5A, EIF6, ELAVL1, EMD, ENO1, ENPP6, EPRS1, EPS15, EPS8L2, ERH, ERO1A, ERP29, ERP44, ESYT1, ETF1, EWSR1, EZR, FAABTP, FABP3, FARSA, FARSB, FASN, FHL2, FKBP10, FKBP3, FKBP4, FLAD1, FLNA, FLNC, FLT3LG, FN3KRP, FSCN1, FTL, FUBP1, FUS, G3BP1, G6PD, GALE, GANAB, GAPDH, GARS1, GART, GBP6, GCA, GCLM, GCN1, GFPT1, GK, GLIPR2, GLRX, GLRX3, GLS, GLUD1, GLUL, GMDS, GMPS, GNAI2, GNB1, GNG2, GOT2, GPD2, GPHN, GPRC5C, GPS1, GPT2, GRB2, GSDMD, GSPT1, GSR, GSTO1, GTF2I, HACL2, HADH, HADHA, HARS1, HAT1, HDAC10, HDAC6, HDGF, HERC4, HERC6, HIKESHI, HK1, HK2, HMGCL, HMGCS1, HNRNPA1, HNRNPAB, HNRNPD, HNRNPDL, HNRNPH1, HNRNPH3, HNRNPL, HNRNPR, HNRNPU, HNRNPUL2, HPRT1, HSD17B10, HSD17B12, HSD17B4, HSDL2, HSP90AA1, HSP90AB1, HSP90B1, HSPA14, HSPA1B, HSPA4, HSPA5, HSPA8, HSPA9, HSPB1, HSPBP1, HSPD1, HSPH1, HUWE1, HYOU1, IAH1, IARS1, ICMT, IDE, IDH1, IDH2, IDH3A, IDI1, IFI44, IFI44L, IFIT1, IFIT2, IGBP1, IGF2BP1, IGFBP7, ILF2, ILF3, IMPDH2, IPO7, IPO9, IQGAP1, IRF3, ISG15, ISOC1, ISOC2, ITGA3, ITGB1, JPT2, JUP, KARS1, KHDRBS1, KHSRP, KIF5B, KPNA2, KPNB1, KRT14, KRT18, KRT7, LAMC1, LAP3, LARP1, LARS1, LASP1, LCP1, LDHA, LETM1, LGALS1, LGALS3, LGALS3BP, LGMN, LLGL2, LMNA, LMNB1, LONP1, LPP, LRPPRC, LSS, LTA4H, LYPLA1, LYPLA2, LYSMD2, MANF, MAOA, MAP1B, MAP2K4, MAPK1, MAPK14, MARCKSL1, MARS1, MAT2A, MAT2B, MATR3, MCM3, MCM4, MCM5, MCM7, MCMBP, MCU, MDH1, MDH2, METAP1, METTL26, MGST3, MICAL1, MIF, MINDY4, MIPEP, MKI67, MLEC, MOV10, MRM1, MSN, MT-CO2, MTAP, MTCH2, MTDH, MTHFD1, MTHFD1L, MTPN, MVP, MX1, MX2, MYH10, MYH11, MYH14, MYO18A, MYO6, MYOF, NACA, NADSYN1, NAMPT, NAP1L4, NAPA, NARS1, NCBP1, NCKAP1, NDRG1, NDUFA5, NDUFA9, NDUFAF7, NDUFB10, NDUFS1, NDUFS2, NDUFS3, NDUFS8, NDUFV2, NEDD4L, NES, NFU1, NHERF1, NIBAN3, NID2, NIFK, NLE1, NME1, NME3, NME4, NME7, NMT1, NNT, NOLC1, NONO, NOP2, NPLOC4, NSF, NT5C, NUB1, NUCLEOLIN, NUDC, NUDCD1, NUDT3, NUP155, NUP210, NUP62, NUP93, OAS1, OAS2, OASL, OGDH, OLA1, OTUB1, P4HB, PABPC1, PABPC4, PAICS, PALLD, PALM2AKAP2, PALMD, PAPSS1, PARK7, PARP1, PBDC1, PC, PCMT1, PCYOX1, PDCD6, PDHA1, PDIA3, PDIA4, PDIA6, PDLIM1, PDLIM2, PDLIM5, PDLIM7, PEF1, PEPD, PFKL, PFKP, PFN2, PGAM1, PGD, PGK1, PGLS, PHB1, PHB2, PHF5A, PHGDH, PHLDB1, PICALM, PIK3AP1, PITRM1, PKM, PLCG2, PLIN2, PLOD1, PLS3, PNP, PNPO, PNPT1, POLD2, POLR1C, POR, PPA1, PPA2, PPCDC, PPIB, PPIH, PPM1G, PPME1, PPP2R1A, PPP4C, PPP4R2, PRDX1, PRDX2, PRDX3, PRDX4, PRDX6, PRKCSH, PRMT1, PRMT5, PRPF19, PRPF8, PRPS1, PRRC2C, PRXL2A, PSAT1, PSMA1, PSMA2, PSMA3, PSMA4, PSMA5, PSMA7, PSMB1, PSMB2, PSMB3, PSMB4, PSMB8, PSMB9, PSMC2, PSMC4, PSMC6, PSMD1, PSMD11, PSMD12, PSMD13, PSMD3, PSMD5, PSMD6, PSME1, PSME2, PSME3, PSMG2, PSPC1, PTBP1, PTGES3, PTPN11, PTRH2, PUF60, PYCR1, PYCR2, QARS1, RAB13, RAB14, RAB18, RAB1A, RAB2A, RAB5C, RAB7A, RABEPK, RACK1, RALY, RANBP1, RANGAP1, RAP1A, RARS1, RBM14, RBM3, RBM39, RBMX, RCC1, RCC2, RCN2, RDX, RHOG, RIDA, RIGI, RIPK2, RNH1, RNPEP, RPA1, RPL10A, RPL13, RPL14, RPL24, RPL27, RPL27A, RPL28, RPL29, RPL3, RPL30, RPL32, RPL35A, RPL37A, RPL38, RPL4, RPL6, RPL7, RPL7A, RPL8, RPN1, RPS11, RPS12, RPS15A, RPS17, RPS18, RPS19, RPS21, RPS23, RPS25, RPS28, RPS3, RPS3A, RPS5, RPS6, RPS8, RPS9, RRAGA, RRBP1, RRM1, RRM2, RSAD2, RSL1D1, RTCA, RTCB, RTN4, RTRAF, RUVBL1, RUVBL2, S100A10, S100A4, S100A6, SARS1, SCAMP3, SDHA, SDHB, SDSL, SEC11A, SEC13, SEC22B, SEC23A, SEC23B, SEC24C, SEC31A, SEC61B, SEPTIN11, SEPTIN2, SEPTIN7, SEPTIN9, SERBP1, SERPINH1, SET, SF3A1, SF3A3, SF3B1, SF3B3, SFPQ, SFXN1, SGSM2, SGTA, SH3GL1, SHC1, SIRT5, SKP1, SLC1A5, SLC25A1, SLC25A11, SLC25A13, SLC25A3, SLC25A4, SLC25A5, SLC25A6, SLC3A2, SMAP2, SMU1, SNAP23, SND1, SNF8, SNRNP200, SNRNP70, SNRPB2, SNRPD2, SNRPD3, SNRPE, SNRPF, SNRPN, SNX2, SNX27, SOD1, SPC24, SPCS3, SRI, SRP54, SRP68, SRP72, SRPRB, SRRM2, SRSF1, SRSF2, SRSF3, SRSF9, SRXN1, SSB, SSR1, SSR4, ST13, STAT1, STAT3, STAU1, STIP1, STOML2, STRAP, STT3A, SUGT1, SURF4, SYNCRIP, TACSTD2, TAGLN, TAP1, TAPBP, TARDBP, TARS1, TARS2, TBCD, TCEA1, TCP1, TES, TFAM, TFRC, THOP1, TIMCC, TIMM50, TINAGL1, TJP2, TKT, TLN1, TM9SF3, TMED10, TMED2, TMED7, TMEM268, TMOD3, TNC, TNPO1, TOMM22, TOMM40, TOMM70, TOR1AIP1, TPD52, TPD52L2, TPI1, TPM4, TPPP3, TPR, TPT1, TRA2B, TRAP1, TRAPPC4, TRIM21, TRIM28, TSN, TTLL12, TTLL3, TUBA4A, TUBB, TUBB4A, TUBB6, TUFM, TWF1, TXNDC12, TXNDC17, TXNL1, U2AF1, U2AF2, UBA1, UBA7, UBAP2L, UBE2H, UBE2L6, UBE2M, UFD1, UGGT1, UPP1, UQCRC1, UQCRC2, UQCRFS1, UQCRH, USO1, VAPB, VARS1, VASP, VAT1, VCL, VCP, VDAC2, VIM, VPS28, WARS1, WDR1, WDR5, WDR77, XPO1, XPO5, XPO7, XPOT, YAP1, YARS1, YWHAB, YWHAG, YWHAQ, ZBP1, ZMYND10, ZNFX1, ZPR1
Column: mmc4.xlsx-S3A_Background_proteins-Unnamed_4

Paper: PMC12398270 (part 1 of 2)
